Gene lists read by software from the paper's tables and supplementary files (Rummagene). Names were converted to human gene symbols, whatever the organism studied; row order is not kept.

Genes (7): TSHR CXCR4 OPRM1 CXCR5 GRM1 GLP1R ADGRG1
Column: BIT-114-2328.nxml--Abbreviation
Caption: **I**  Summary of GPCRs investigated in this studyMORGRM1GLP1RGPR56TSHRCXCR4CXCR5

Paper: PMC5599999
